Paper: PMC13796969
Gene lists read by software from the paper's tables and supplementary files (Rummagene). Names were converted to human gene symbols, whatever the organism studied; row order is not kept.

Column: 41467_2026_79145_MOESM1_ESM.pdf-1-Gene
Genes (10): MYLK, LMOD1, SRF, MYH11, DDIT4, CNN1, CCN5, GAPDH, ACTA2, IL1B

Column: 41467_2026_79145_MOESM2_ESM.xlsx-1783315933332_2a814195d1001-Gene_Symbol
Genes (836): SEMA7A, TNFRSF10C, PSEN2, CENPI, RARRES1, CPA4, MLLT11, H4C8, ACSS1, GINS1, AUNIP, H2BC9, TGFBR3, ADAMTS15, ZHX2, UGCG, TNFRSF11B, EPS8L2, GPRC5C, IGSF10, ULBP2, ABCA10, CEMIP, TUBB3, H2BC7, TNFSF13, MYLK, SARM1, ROR2, SLC40A1, PDGFRB, ACVR2A, PMEPA1, BCL6, HSPA13, SH3PXD2A, ABHD17C, SPNS2, ZFP36, H2AC16, MYB, PRUNE2, PLCE1, SHISA3, AJUBA, CNN2, ZSCAN31, SLC16A2, LIFR, TNS2, CEBPD, PALM, H2BC18, SERTAD4, VWCE, SMIM43, QPCT, COL15A1, CASTOR2, GREM2, MYH10, HSD11B1, IFITM1, H1-1, CDKN1C, MEST, GMPR, CFH, ANXA3, H3C12, CDK17, COL22A1, TUBB2A, KCNJ8, SHROOM3, TUFT1, SLC6A15, PTCHD4, PRG4, SLC25A23, SELP, AKAP12, NNMT, CDC6, C2, HEY1, PODXL, PPP1R1B, ZNF219, JCAD, CLDN11, STAP2, RAB3IL1, VEPH1, NATD1, BDKRB1, TNXB, SULF2, HR, CSRNP1, CACHD1, PNP, DTX3L, HACD1, MCHR1, SULT1B1, INMT, FIBCD1, CAMKK1, MAP3K7CL, TNFRSF8, CYP2U1, LRIG3, NDRG2, SOD2, PKIA, SERPINA3, ZNF519, POLQ, EPB41, CDYL2, CCIN, ZFP69B, GPR158, SEMA6D, SH3TC2, C1RL, FBLN1, SACK1G, GSTM2, POU2F2, SCN5A, HASPIN, GPT2, PTPRQ, PTGS2, GSTO2, TFPI2, HS6ST3, CD55, GGT5, NFIL3, PAQR5, FAT3, LRRN3, C7, AOX1, NTN4, C1orf198, ADAMTSL3, NLGN1, MBP, KCND2, CRYBG1, NECTIN1, SPHK1, NEXN, TNS3, GCNT1, CSDC2, BMP4, ESPL1, CFI, CLCN4, TMT1A, DTL, P4HA3, SLC43A2, CRLF1, H2BC3, ITGA10, ABCA8, OLFML1, MMP10, BCAM, CDCP1, PTX3, ATP6V1G2, FEN1, SEMA3B, CNKSR3, TRPM3, IFIT3, PLAUR, PDE1A, MAN1C1, SALL2, PRSS12, GTPBP2, ECHDC2, BRCA2, MTURN, DMD, CSF1, SERPINE1, DEPP1, H2AC15, HS3ST3A1, PDLIM4, MAPK10, F2RL1, BICC1, SLC39A8, ADAM12, LOXL3, PLEKHN1, TEX30, CLIP3, PODN, FRMD3, LTF, GRTP1, IL1B, SOX13, THBD, H3C3, MARCHF4, VTN, ABCA9, HROB, H2BC26, PSG5, C1S, LHX9, HDAC9, ARHGEF40, ALPK2, KLF17, SERPINF1, SEMA6B, VEGFA, RAB27B, ESCO2, ZFP36L2, SH3BGR, DAAM1, ROBO4, FAM167B, SH3RF2, S1PR3, TANC1, PLAAT3, ANXA10, TCF7, TSSK3, SLC19A3, WNT5A, GABBR2, FAM229A, LRRC8C, COL8A2, SH3BP5, HS6ST1, ZNF697, NEIL3, H2BC15, ARL4D, CCBE1, TRAPPC6A, H3C4, DDIAS, INHBE, SLC4A4, PHLDB2, TMEM140, TAGLN3, CCDC80, ME3, RGMA, ARHGAP6, PRAG1, C5orf34, MASP1, DGKG, FMO4, NMB, PLCD3, LGALSL, ZNF175, CDH23, FIBIN, H2AC7, ADH1B, SULF1, SKA3, CSF3, HJURP, CREBRF, STARD5, GASK1B, FLNB, SLC25A27, PCDH18, RHOD, LEPR, PSMC3IP, SGO1, TSKU, ASIC2, PNPLA7, PRRT1, INSYN2B, TNC, SGSH, RASSF4, BLM, ANK2, ETV4, RAB30, NES, SIPA1L2, CRIM1, GALNT6, INHBA, IRAK3, GNB3, TGIF2, GAS6, SLC15A3, NTRK3, YPEL4, TNFSF10, MAP3K5, H2BC10, MT2A, DOCK11, SPRY1, BST1, OSR1, GPAT3, H2AC4, FNBP1, LAMC2, KIF26B, RUMY2, EGR1, CSRP2, SEMA5A, SNAI1, ITGB8, GDF10, PDGFRL, CFB, WWC1, CFAP20DC, C4B, MTUS1, CHI3L2, PIK3IP1, PROCR, COQ8A, SOCS3, VIT, DGKI, KLHL24, STK17B, H3C7, AQP3, SFRP4, PDGFD, ABAT, VCAM1, ITPRIP, ENO2, ABCA6, GLS, FAM107B, MCM8, GAS1, PLA2G4A, TM7SF2, PDE5A, SEMA3A, EFEMP1, KCNC4, KCNE3, PTPRH, FAM180A, ADGRL4, APOC1, EPSTI1, MCM10, ZNF608, GALNT12, OLFML2B, ASPN, B3GNT2, ERCC6L, PECAM1, RAB11FIP1, RASSF5, STX1A, SEC11C, PLA2G2A, TMEM156, WASF1, TICRR, CENPK, NXT1, PDGFA, SLC7A5, DUSP1, NPAS2, TIMP4, SLC6A4, ADHFE1, POSTN, H2AC8, SLC17A9, CAV1, C3, H3C2, PSD4, SVEP1, PRSS3, CD34, ZNF436, H4C9, RHBDF2, NRCAM, MATN2, DEPTOR, KRT18, PHYHD1, NRP2, PARD3B, ADTRP, FSBP, H3C10, CALCOCO1, SPDL1, SMIM3, OR1J4, STEAP2, FAT4, ITGA2, BAHCC1, IL1A, H3C15, SLC7A1, CTIF, RFX8, GALE, EME1, FDXR, SYT5, CYP2S1, CXCL12, ZNF724, STC1, RAD51AP1, PGM2L1, PRKG2, KCNT2, TBC1D8, PLSCR1, H3C13, ENOX1, CCDC68, PDE4D, STEAP1, CD24, EID3, KLF5, MGARP, CDON, H3C1, KLHDC8B, CHAC1, RELT, ADAMTS6, ADH1C, TNFRSF14, TSPAN10, CFAP54, GOT1, H3C8, SMOX, HES1, ADAM33, SEC14L2, IFIT2, IFIH1, MALL, MINDY4, CBX7, FOSL1, JAK3, IFITM2, CYTH3, MTMR10, H2AC11, TEDC1, TNFRSF1B, CXCL16, SPTLC3, S1PR1, ANGPTL2, LACC1, DENND2D, HYAL1, SELENOP, HEG1, PLCL1, CYB561A3, CRABP2, GPR68, SLC7A8, RAPGEF4, SCD, GEM, EDNRA, AKR1B10, H2AC14, CCDC15, TLE2, SLC2A12, HSBP1L1, SLC9A9, ANK1, CDC7, ASS1, TMEM154, ABTB3, MGAT3, H2BC13, PTHLH, TMEM25, LMO2, SLC6A6, IL1R2, ROR1, ANTXR2, PARP9, AQP1, CLIC3, EFNA1, COL4A4, MYH15, ADAMTS4, DPYD, PLAAT4, NFASC, VSIR, CAVIN2, AURKB, DDAH1, H2BC14, RIPOR3, MAP3K8, H2AC12, EPHX2, LRP8, TMOD2, ARID5B, ANXA9, DDIT4, CLEC3B, ARRB1, C2CD2L, PLEKHF1, ASNS, SLC45A1, EXO1, TRIB3, PKP2, RDH10, IRAG1, PDZRN3, YPEL3, FLT1, ARHGEF3, COLEC12, ARHGEF28, IFFO2, ATP8B4, SGK1, H2BC11, APOE, NFYB, AMOTL2, TMEM158, IGSF9B, LRRC32, LBH, H2AC13, HP, SLC7A2, ADORA2B, UBE2T, CAMK2D, LHFPL6, DBP, E2F7, H2BC8, BHLHE40, PLXNA4, EFNB3, IL6R, TSPAN13, SORBS2, SSTR1, SHC3, GALNT15, CLDN1, CASP1, HECW2, ADGRD1, ISYNA1, FAIM2, OGFRL1, TRANK1, PGF, CFAP69, LGALS3, TNFRSF12A, IFIT1, ASAP3, STAT1, H4C4, GPRC5B, CH25H, YIPF5, GPR176, IER2, DAPK1, CFD, FAXDC2, PRR5L, LHFPL2, GRIA3, H3C14, GDF15, LIF, UBA6, GBP1, CSF2RB, SLC2A13, FBXO32, ADGRG6, PTPN5, IL1R1, ACLY, PLAT, LRRN4CL, ERCC6, DAAM2, SYNGR1, FANCA, CASS4, CTH, GBP2, HBEGF, TMEM119, SEMA4G, ERFE, SYNPO2, LUM, AHRR, ARHGAP18, TNFRSF25, STON1-GTF2A1L, SPATA13, SLC1A2, DACT2, CYP1B1, GNA14, LURAP1L, DIRAS3, PKIG, TNNT3, CPAP, RCAN2, DISC1, LPXN, CCNYL1, CD14, ISG20, AOPEP, H4C13, IL34, MAMDC2, IFNE, SDC1, SLC44A3, TP53INP1, NKD2, ARHGAP28, KIF18B, SERAC1, C1QTNF5, PPP1R14A, DAB2, PTPN22, PIM1, N4BP2L1, H1-5, PDGFRA, RGS4, IL11, CITED2, DCBLD2, KCTD16, SAMHD1, MYBL1, PLGLB1, TNFAIP6, YPEL2, FICD, ANKRD33B, NRIP3, NGF, ANKRD55, KCNG1, MARCHF3, SMTN, VGLL3, ABLIM1, SOCS1, STON1, HAS2, PIP5KL1, PRR15, CGNL1, LYNX1, IL17RD, H2AC17, PLK2, LGR5, PLEK2, TACR1, LRFN5, PPL, UBE2C, GK, TENT5C, RARRES2, RUNX1T1, RALGPS2, CLSPN, C1R, CDC45, XRCC2, ESM1, ARNT2, PLCXD3, LAYN, BMPER, MMP23B, FGF16, TBX3, FBLN5, PRDM8, B3GNT5, CREM, AXIN2, TMEM106A, INSIG1, THBS1, ZSWIM7, GPR4, CA11, RASL11A, BTG2, CHI3L1, CAP2, MAMLD1, FOXC2, ELOVL2, CABLES1, H2AC21, ATP8B1, IL7, TXNRD1, IGF1, STC2, MID1, DDIT4L, FRAS1, PLSCR4, PTGIS, EPHB6, GRB14, FILIP1L, SLC1A4, ATOSA, NEIL1, EYA2, MUC1, CLMB, PRR16, CYP24A1, H2BC6, ECM2, IL20RB, ROM1, FUCA1, ELOVL6, LIPG, TUBA1C, KLF9, PTPRN, H2BC17, COL14A1, WDR62, CKAP2L, STATH, RBMS3, HEY2, IRS2, MEGF6, EPHA5, PLPP3, ETV5, DUSP5, NMNAT3, CXCL8, FMO2, CCL11, SECTM1, NPR3, PTK2B, MXRA5, ARG2, EDN1, ADM, ADAM19, SCARA5, TNFSF14, PHLDA2, SELENBP1, FERMT1, TLR3, TMEM233, COL4A3, DUSP10

Column: 41467_2026_79145_MOESM3_ESM.xlsx-1783323515555_2a81b547ab001-Gene_Symbol
Genes (797): C7, PRMT2IP, SSPN, RNF19B, CYP26B1, TLE2, CTSH, TACSTD2, RCAN2, ADIRF, FOSL2, PPP1R14A, SLC25A28, CENPP, CCDC121, TFPI2, COL15A1, SGCG, ITGB8, SOCS3, CILP2, IFI35, CORO2B, INMT, NAMPT, SLC19A2, STEAP2, LRRC20, LNX1, COL16A1, ABLIM3, GBP2, RBP7, S100A4, P4HA1, SMAD6, QPCT, FGF14, TNNT2, CSF1, BFSP1, EPHA5, DPP4, CDCP1, RARRES1, HLA-B, UPP1, IL17RD, CCL26, SULF2, ASPN, PIGV, IFI44, MILR1, LXN, BCL6, ENO1, SLC22A15, FADS1, SAT1, CFAP69, SYNE2, TRIL, EBF3, LRIG1, NALCN, TMEM158, INHBE, SELENOM, ASS1, IL1B, TYMP, PDZRN3, CXCL6, NT5E, ABLIM1, C3, AMIGO2, FMO1, CLEC2B, LAMC2, ATP8B1, SETBP1, KANK1, CHST11, AMPD3, PDPN, IGFBP2, GDF7, FGL2, UACA, MAP3K8, CHN1, SLC39A8, ARMC9, MICALL2, SCN3A, GSN, TMEM51, OAS2, FAM89A, WNT2B, ATF3, SLC11A2, UGCG, SLCO3A1, BAMBI, IRF7, TBC1D9, LYN, ISLR, MINDY4, CHST15, THEMIS2, COL14A1, RHOBTB3, NRP2, OGN, ADORA2A, ITGB1BP2, SLC2A6, ITGB2, SPRY1, MYOZ2, ITGA7, P4HA2, ERO1A, SGCD, TAP2, NFKBIZ, NFKB1, LRRC15, IRAK2, SLIT3, ZC3H12C, NR4A1, DEPTOR, RNF144B, BMF, CFB, AKR1B10, ARPIN-AP3S2, ENDOD1, CCN3, ST3GAL1, GP1BB, BCL2L11, NPAS2, SLC25A19, SULF1, TMEFF1, SOCS2, CCDC80, ZC3H12A, SMIM3, ALDOC, TMEM140, TMEM165, SLC22A4, PRSS23, RASA4, CDKN2C, IRX3, FGF2, NXPH3, TNFAIP3, HK2, RAMP1, ZSWIM4, NPR1, GPC1, IRS1, EDNRA, PLEKHA5, CGNL1, CLDN1, SERPINB7, PRR15, SLC22A23, ENO2, IFIT3, BNC1, C4A, ABCC4, MGARP, IFI44L, EFEMP1, DIRAS3, FOXO1, PLTP, TAPBPL, HCFC1R1, ARHGAP18, STEAP3, BID, DMKN, CPD, TNIP1, TBX3, FGF11, CLEC3B, SOD2, CCL2, ITIH3, C1QTNF1, GRIA3, GRAMD1A, CRABP2, BNIP3, JUNB, AHNAK2, UXS1, HLA-A, IER3, FAM167A, FAM167B, ID2, PKDCC, LPAR1, SLC38A5, CNKSR3, FKBP11, VAT1L, DISC1, SAA1, LPXN, SEMA3F, PLAU, MMP1, TLCD1, RIN2, ITGA10, PCSK9, CEBPD, CCDC190, POU2F2, SCARB1, PMAIP1, SEMA3B, FAM219A, PRRX2, CLDN11, KLHL13, SLC43A3, FMO4, VCAM1, ISOC1, NMNAT2, TRIM14, SLC12A8, NFIA, MEF2C, SLC41A2, INHA, DTX2, GAP43, NANOS1, STEAP1, MBP, NBPF19, CYP2E1, PLCD3, CASP1, TNFAIP6, ERG, MMP11, KLHDC8B, NOCT, TNNC1, TMEM240, LDLR, CAVIN2, ARSJ, COLEC12, PIM2, JMJD6, PLIN2, GFPT2, ARL4D, OSR2, COLGALT2, CDKN1C, FBLN5, KCND2, ELN, SDC4, NFE2L1, SLC14A1, TPI1, TMEM130, AK4, TMEM45A, PLGLB2, SERPINB2, IL32, BST2, SLC7A4, FAM117A, TPD52L1, ABI3BP, MET, SLC25A37, GPI, CD82, SEMA4B, DUSP4, SLC38A4, LTC4S, PANX1, C5orf46, FAM171A2, CCL11, PALM, GGT5, NRCAM, FSIP1, PAPPA2, CCN5, LBH, HSPB2, PLXNB3, PLOD2, MAN1A1, ANGPTL1, OLFML2A, SPOCD1, BCL3, MFAP4, PADI2, ROR1, SAMD3, HLA-F, GSAP, PRICKLE4, IL17D, FZD4, PDK1, MT2A, SLC43A2, CA12, STARD4, ERBB3, IQCK, PDE1C, CTHRC1, CRYAB, MYO1D, IRF1, NFKB2, SLC15A3, COTL1, STON1, HAS2, TGFB3, PKM, TMEM8B, PRRT1, DBP, COL8A2, NUAK2, ABCA3, MGP, RHBDF2, IKBKE, GPAT3, ZGLP1, IFI27, PLAC9, PTGES, WTAP, MDGA1, ETS1, MMP24, KCNK15, CALCRL, FAM162A, MAFF, RUNX2, PDCD5, CIMAP1B, PI16, ABCC3, NPR3, SHISA3, FOXS1, KRT18, GAPDH, FTH1, DCLK2, THBD, MT1X, CAB39, IL15, C1R, SEMA5A, ANXA3, PARP14, SLC39A14, G0S2, LMO7, HGF, HSPB7, PLEKHH2, GREM2, OGFRL1, PAPPA, USP54, TRAF3IP2, SPSB2, HSPB6, PRICKLE2, DSE, ITGA6, LDB2, ADAMTSL3, LIF, SCRG1, B4GALT1, COL13A1, BTG3, CDON, MAP2, EVI2B, SH3RF2, EGR1, PSME2, SIK1, IRAK3, NMB, ARHGEF3, PDLIM4, APCDD1L, PSMB9, NCAM2, ANK3, ARLN, DDR1, PDGFD, DSCC1, PRPS1, SH3PXD2B, SH3BP1, CASP4, GPR162, OLFML1, PFKP, ENTPD7, LIMK2, MYL4, PDGFC, PLCE1, MT1M, MAMDC2, ABCA8, ZDHHC14, PCDH1, IFNAR2, SCN1B, TBC1D4, KIAA1549L, MARCHF3, MME, MEOX2, SPATA13, NCALD, FAIM2, FAM20A, TEK, FNDC1, SLC4A11, RIMS4, EPHB3, MTFP1, BBLN, MIF, LOC112694756, IL33, ID1, SAMTOR, CD248, NR2F2, TMEM119, SLC2A1, TM4SF1, RGS5, RAB20, ADAM33, CAND2, FEM1C, C11orf96, TAPBP, NID2, MMP16, COL8A1, PLN, CD68, F2R, ADGRG6, GYS1, FAM13C, SLC29A1, RUNX1, SFRP1, IL11RA, PLAT, ANXA9, LDHA, SLC39A10, CBR3, DDX60, A4GALT, EHBP1, ITGBL1, PRELID2, DDIT4, NFE2L3, TNC, ST3GAL5, RRAD, DAPK1, ECM2, CD14, COL3A1, PGK1, MNMIP1, HSD17B8, OAS1, GNPTAB, ADAMTS17, CKB, LOXL2, SYNE3, TWIST1, TIFA, SMIM43, MALL, SLC7A2, ANKRD33B, PLD1, MT1E, PLAAT4, HSP90B1, CXCL1, TMOD1, TMEM204, SLC7A7, MLKL, PFKL, MASP1, P2RX4, RARRES2, IFITM1, DRAM1, NRG1, CFH, ADAMTS7, HABP4, MMP28, ENC1, STC2, TFPI, IL6, TMEM106C, MOB3C, HELZ2, SPON2, TGIF1, AKR1C2, ACKR4, IGFBP5, TEX2, EVI2A, GALNT16, SERPINE1, HSF2BP, ABCA7, EPSTI1, P4HB, MX1, ADH1C, CD24, TNFAIP2, NFIL3, GSTM5, ANKH, HMCN1, NFKBIE, HIVEP2, MT1F, IFI30, DAAM2, FRY, RGCC, RASA4B, GPRC5B, IFIH1, TNXB, GPX3, SLC16A3, HRCT1, DMD, TCAF2, SPAG4, FRAS1, PIM3, INSIG2, OAS3, NR3C1, RTP4, CXCL5, ALDOA, SCN9A, PODXL, ISYNA1, FAM180A, KLHL5, ARSI, TNFSF9, BTN3A1, ST3GAL6, TNFSF4, RAVER2, LIMD2, SNAI2, TTF2, NLRC5, VSTM2L, PPP3CC, AQP1, ADAMTS15, HBEGF, CXCL16, FHL1, TNFRSF14, CD34, IFITM10, ROBO1, FLG, NUDT7, FMO2, PLEKHA7, SLC7A8, KRT14, INSIG1, BHLHE40, INPP4B, ETS2, ERAP1, ELAPOR2, ALDH3A1, LRRN4CL, IFI6, PDK4, RELB, GPR39, F2RL2, MIF4GD, HLA-C, MFAP5, NPAS1, AGT, VIPR1, TJP2, WNT5A, ATP6V1G2, TINAGL1, CABLES1, KIAA1671, PTGS2, ID4, ISG15, ARHGAP6, APOL1, PMP22, PARD6A, RASSF2, IDNK, PLCL1, MLC1, ICAM1, APOL3, PDCD1LG2, CSDC2, LIPG, ZNF177, SEC61G, BMPER, KCNQ5, PGAM4, ATP2C1, FAM20C, TLCD2, SCD, PFKFB3, RDH10, ADH1B, SIPA1L2, FOSL1, PRSS35, TMEM132A, BEST1, AKR1B1, GBE1, PGAM1, MYH10, F3, PRELP, CRIP1, AMIGO1, KIRREL3, ANKRD34A, ARHGAP42, BCAM, SMS, EMP1, NOD1, USP18, C6orf132, LAP3, ZEB2, RIPK2, TMEM200A, PLEKHG3, PLAUR, HES1, GSG1, ETV7, PDGFRB, PIK3CD, ATP6V0E2, FBXO32, VEGFA, RBP1, CAV1, SDC1, PDE1A, TSPAN12, JUN, SBNO2, AGTRAP, GDPD5, MSC, DUSP6, HOXA7, OPN3, PID1, FGF7, IRAG1, PSMB10, OPRL1, IL15RA, ZNF469, LYPD1, TRIM16, SESN3, RAC2, TRIM7, NOX4, SLC40A1, NYNRIN, ID3, COL21A1, ARVCF, NKX3-1, KAZALD1, JAK2, DOCK11, FAM43A, NFKBIA, ERN1, PPL, SLC18B1, RGS4, ZNF395, OMD, INKA1, CD200, HILPDA, STARD5, ZNF385D, CRISPLD1, SULT1E1, PCDH18, MEGF9, OSR1, RCAN1, EPS8L2, RHOBTB1, ACSS1, TNFRSF11B, IGSF10, PSME1, TOX, PIM1, CD274, RTL5, KRT16

Column: 41467_2026_79145_MOESM4_ESM.xlsx-1783323045601_2a81ae1e21001-Gene_Symbol
Genes (215): TNNT3, MARCHF4, CCL2, SLC7A8, TNFRSF11B, SPNS2, PTX3, NRG1, LSP1, RGS5, ADH1B, CCN1, SCN5A, ADGRF4, TGFB3, APOD, COL16A1, OLFML1, CLU, BOC, FRAS1, SOCS1, SYNPO2, ABCA10, SYNE3, CSF3, NR4A1, ZSCAN31, SLC39A8, PPP1R13L, MMP11, MLLT11, CYP26B1, CALB2, PI16, IL6, SLC48A1, P4HA3, MAFF, SMIM43, PTPN22, PTPRB, GPRC5A, MYLK, ANKRD36C, PLCXD3, TOR4A, PLOD2, GALNT15, CLDN11, GREM1, FAIM2, RASSF4, F2RL1, NUAK1, CCL20, NBL1, CCDC9B, ANK1, SLC1A2, EPHB6, ZNF93, NEURL1B, CDKN1C, PDZRN3, PHKA1, SUSD2, NSG1, ACTA2, ADTRP, ATF5, SKIL, ANGPT2, IGSF10, AQP1, SCUBE3, SLC6A4, TNK1, MYB, PAPLN, DRP2, GDF10, SLC14A1, NDRG2, SERPINE2, ADAM33, CARD11, OSR1, GUCY1A2, LMCD1, DDIT4, APOC1, FER1L6, PLA2G2A, JCAD, OR1J2, ITGA7, TNFSF14, KLF2, KIF21A, KCTD16, KCNIP3, SERPINE1, ST3GAL5, DLX2, SEMA5A, CXCL8, MAPK13, MARCKSL1, IL18R1, ESM1, CSF2RB, TPD52L1, IL17RD, AMOT, TNFAIP2, ALDH1A3, SNAI2, MMP10, AKAP12, IRAG1, CD14, IL11, CLIC3, FGF2, LGR5, NTRK3, SLC9A7, KLF17, CPZ, TMEM119, PDGFD, MASP1, RUNX2, PTGS1, PLEKHG3, PDGFRB, MT2A, FAM107A, FAM43A, TNFAIP6, GAP43, BDNF, HSPB7, DGKG, PLAUR, PAPPA2, ARHGAP28, NGF, ZNF436, MAMDC2, NOX4, SASH1, CHAC1, CXCL1, HSBP1L1, APOE, IGFBP5, SAMD11, AVPI1, TINAGL1, RFLNB, TENM4, ACSS1, SECTM1, PCDH18, WNT2B, VWCE, EHD3, EGFLAM, SHISA3, CMKLR2, CSRNP1, ARAP3, FAM20A, FJX1, PLEKHN1, PLAAT4, ADAMTS15, TGFB2, CD34, ABCC3, INHBE, PPP1R1B, CCN2, LRRN3, MAFK, VDR, PTPRQ, PTGS2, ZSWIM4, AKR1B10, A2M, KRT7, QPCT, MAP3K1, CLDN1, COL14A1, MAN1C1, CCL7, RIPOR3, ELOVL2, BEAN1, LIFR, RGMA, TMEM156, SACK1G, TNFRSF12A, ANKRD33B, RAB27B, POSTN, ARHGAP11A-SCG5, SLC7A5, HIVEP2, RASSF7

Column: 41467_2026_79145_MOESM7_ESM.xlsx-Fig_1a-PDGF-BB_CTL_up
Genes (275): H3C8, PDGFA, H2AC11, ZNF519, FIBIN, H2BC14, CENPK, SLC17A9, LRP8, GRB14, GABBR2, H2BC18, H2AC8, H3C13, E2F7, ACLY, H2BC17, NEIL3, CDK17, PRSS3, CRLF1, TSPAN13, H2AC4, ADAM12, PODXL, H4C4, PRR5L, H2BC8, H3C3, HEY2, H2BC9, GALNT6, FLNB, NPR3, ADAM19, DIRAS3, ULBP2, DCBLD2, CCDC68, INHBA, ISG20, H3C1, CTH, STX1A, VEPH1, GDF10, PLAT, TNFRSF25, GEM, PAQR5, SH3PXD2A, OR1J4, ROBO4, PTPN5, SPHK1, CD24, MCM8, FIBCD1, ASIC2, SLC7A1, TUBB2A, BDKRB1, H2BC13, GPAT3, ELOVL6, H1-1, KCNG1, TUBB3, H4C9, H2BC15, CREM, H2AC15, SKA3, SPDL1, GOT1, ARG2, ERCC6L, HS3ST3A1, INSYN2B, ERFE, H3C12, GK, HROB, GALNT12, FEN1, KCNC4, PGM2L1, FOXC2, PTPRN, IFNE, DUSP1, GPR4, ABTB3, PRG4, IGSF9B, TRIB3, SLC6A15, SDC1, CDC6, H2BC3, H3C4, SEC14L2, SMOX, ESCO2, ITGA10, ITPRIP, COL15A1, PLA2G4A, FGF16, H2AC21, SULT1B1, PKIA, SLC1A4, H2AC12, FAM180A, ETV4, IFFO2, HJURP, TUBA1C, SH3BGR, UBE2T, PHLDA2, TEX30, PNP, H2AC16, DUSP10, SLC2A13, TIMP4, AUNIP, CPAP, PROCR, HS6ST3, B3GNT2, TMEM233, HYAL1, PTPRH, H4C13, SYT5, PGF, CDC45, AURKB, MYH15, KIF18B, NXT1, LOXL3, RFX8, SEMA7A, H2BC10, EDNRA, TEDC1, CFAP20DC, CCDC15, CYP2S1, CFAP54, CENPI, TCF7, DGKI, MALL, COL22A1, H3C10, ANXA10, GPR68, FAT3, SEC11C, IL20RB, HSPA13, H3C2, RELT, H2BC7, FICD, C2CD2L, B3GNT5, CDYL2, MXRA5, H3C7, YIPF5, NES, ZNF724, H2BC11, CRABP2, TSKU, LHFPL2, SGO1, GSTO2, TICRR, SMTN, ITGA2, RUMY2, PRDM8, PIP5KL1, TAGLN3, RGS4, GDF15, RAD51AP1, SEMA3A, HES1, ZNF697, ZNF175, TMEM154, H2AC17, GNB3, ANTXR2, SNAI1, GTPBP2, CCIN, MYB, PECAM1, DTL, H2AC7, PMEPA1, FAM107B, PDE4D, H1-5, UBA6, STATH, EME1, ESPL1, S1PR1, POLQ, LURAP1L, LRFN5, LMO2, H4C8, CKAP2L, RDH10, PSMC3IP, FERMT1, DDIAS, LRRC8C, ZFP69B, MCM10, STC1, PSD4, H2AC14, BRCA2, CLSPN, H2BC6, EXO1, ASNS, BLM, NRIP3, MYBL1, XRCC2, C5orf34, WDR62, CD55, GALE, H2AC13, IL1A, THBD, ADGRL4, IER2, FRMD3, UBE2C, H2BC26, FLT1, PTHLH, PLEK2, TMEM106A, SCARA5, ETV5, H3C15, GPT2, ARHGEF40, MAMLD1, HEY1, DUSP5, FANCA, ADAMTS4, NECTIN1, HASPIN, GINS1, CAMKK1, CLMB, ADAMTS6

Column: 41467_2026_79145_MOESM7_ESM.xlsx-Fig_1a-IL-1β_CTL_up
Genes (357): THEMIS2, TAPBP, RARRES1, SH3BP1, AGTRAP, MIF, LIMD2, GRAMD1A, TMEM165, SOCS3, ABCC4, SBNO2, PPP3CC, DSE, PLTP, IFIH1, SLC7A2, TBC1D9, BCL3, RTP4, A4GALT, P2RX4, SOD2, PRRX2, IFI30, FTH1, CAB39, PDZRN3, CASP1, RCAN1, SLC16A3, FAM20A, GFPT2, BTG3, LDLR, GSAP, PIM1, FAM162A, SLC41A2, IFITM1, SLC2A6, CIMAP1B, HK2, ZEB2, TFPI, C1QTNF1, CD200, MT1X, ATP2C1, OAS1, LYN, PLIN2, JUNB, CA12, GYS1, SERPINB2, MT1F, SDC4, CSF1, CXCL5, STEAP1, FAM167A, APOL1, ZC3H12A, NUAK2, UGCG, MARCHF3, MTFP1, TRAF3IP2, OAS3, ERAP1, STEAP2, PAPPA, PRELID2, GNPTAB, SHISA3, IRF1, PSMB10, PTGES, CHST15, TCAF2, GPRC5B, MICALL2, MNMIP1, IFIT3, SH3PXD2B, ENC1, ID2, MSC, RELB, MT1E, NT5E, ASS1, FGF11, SNAI2, C5orf46, RIPK2, TNFSF9, RAB20, COL3A1, ADORA2A, IRAK2, ERO1A, MLKL, SPATA13, NFIL3, CCL11, SLC2A1, LOXL2, ITGB2, PLEKHA5, CD82, ERN1, MMP1, ABLIM3, TNFAIP3, NOCT, BNC1, TRIM14, PDCD1LG2, ALDOA, PLAAT4, PDK1, FEM1C, MILR1, PIGV, SLC39A14, BCL6, AKR1B1, PGK1, FKBP11, CD274, DPP4, PIK3CD, MX1, AMPD3, BTN3A1, P4HB, PSMB9, SEC61G, APCDD1L, JUN, CXCL16, DDX60, PCSK9, FBXO32, CFB, GGT5, TGIF1, PCDH1, USP18, IQCK, PSME2, BAMBI, TNFRSF14, LRIG1, LIMK2, CLEC2B, NFKBIA, PRICKLE2, HLA-A, ST3GAL1, C11orf96, OAS2, NBPF19, CXCL6, IRAK3, UXS1, TLCD1, INSIG2, SELENOM, BMPER, PFKFB3, ST3GAL6, IL15RA, TPI1, PGAM1, MAN1A1, SCARB1, LDHA, GAPDH, ENO1, CFAP69, SLC43A2, TMEM140, NFKBIZ, DUSP6, FOSL2, SLC22A4, RNF144B, BST2, SLC11A2, HSP90B1, SPOCD1, NFE2L3, SLC7A7, ISOC1, PANX1, RAC2, LOC112694756, IFNAR2, LRRC15, CBR3, CTHRC1, ATF3, NR3C1, PLXNB3, CCL26, PDGFC, SAMTOR, KLHL5, SLC25A28, GBE1, SEMA4B, NAMPT, DTX2, GPI, ZNF469, HELZ2, PRMT2IP, F3, IFI27, P4HA1, BNIP3, GBP2, C6orf132, TMEM51, BBLN, PID1, JMJD6, MT1M, HILPDA, SULF1, PSME1, PARP14, LPAR1, CHST11, TIFA, NFKB2, PKM, IL15, PMAIP1, DRAM1, STARD4, SPAG4, EPSTI1, ITGB8, ABI3BP, COTL1, RRAD, B4GALT1, NKX3-1, AMIGO2, SLCO3A1, TAPBPL, PGAM4, ARSJ, SLC22A15, C1R, TRIM16, EPS8L2, BID, CD68, ETV7, CGNL1, G0S2, RARRES2, MAP3K8, SLC25A37, DMKN, HLA-B, JAK2, SH3RF2, KIRREL3, SLC22A23, C3, SLC15A3, NFKBIE, IRX3, SAA1, AK4, CFH, FAM117A, NLRC5, BEST1, IRF7, RUNX1, IFI44, IFI35, USP54, APOL3, SCN1B, PFKL, ETS1, ZC3H12C, SLC38A5, SLC19A2, IL33, SAT1, PIM3, MME, ENTPD7, ARSI, IFI6, NFKB1, CLDN1, RNF19B, COL13A1, VCAM1, PIM2, CPD, TYMP, PLGLB2, CEBPD, ALDOC, TAP2, SMAD6, LXN, ICAM1, CASP4, WTAP, P4HA2, LAP3, CTSH, ANGPTL1, PFKP, TMEM132A, IER3, IFI44L, SMS, ARHGEF3, TNIP1, FADS1, ISG15, HLA-F, TMEM45A, UPP1, CLDN11, ROBO1, ARLN, FNDC1, FAM20C, NFE2L1, FAM219A, SLC12A8, SLC43A3, PDCD5, PLD1, ZNF395, OGFRL1, IKBKE, ARHGAP42, PDPN, MOB3C, HLA-C, SLC18B1, IL32

Column: 41467_2026_79145_MOESM7_ESM.xlsx-Fig_1a-Repsox_CTL_down
Genes (53): SLC9A7, NR4A1, OR1J2, TPD52L1, VDR, CCN1, MARCHF4, KLF17, HSBP1L1, TNFSF14, LMCD1, TINAGL1, SKIL, CCN2, HSPB7, PI16, ADGRF4, KLF2, CCL20, MAPK13, SAMD11, CARD11, CSF2RB, CCDC9B, CLIC3, NUAK1, PPP1R13L, FER1L6, CALB2, AVPI1, GREM1, TOR4A, PTPRQ, NOX4, KRT7, MAFK, SERPINE2, GPRC5A, PHKA1, PTGS1, SMIM43, CCL7, PTX3, BDNF, CMKLR2, ARHGAP11A-SCG5, ARAP3, ATF5, DRP2, ZSCAN31, DLX2, RASSF7, PTPRB

Column: 41467_2026_79145_MOESM7_ESM.xlsx-Fig_1a-PDGF-BB_up_IL-1β_up
Genes (30): NRP2, POU2F2, LIPG, PDLIM4, ENO2, SMIM3, INSIG1, TNC, GRIA3, VEGFA, TBX3, FOSL1, BHLHE40, TMEM158, SCD, TFPI2, NPAS2, IL1B, CDCP1, HBEGF, STC2, LPXN, LAMC2, RHBDF2, LIF, EGR1, HAS2, NMB, WNT5A, NRCAM

Column: 41467_2026_79145_MOESM7_ESM.xlsx-Fig_1a-PDGF-BB_up_Repsox_down
Genes (20): CHAC1, TMEM156, SACK1G, CXCL8, SLC7A5, KCTD16, CSF3, RAB27B, PTPN22, CSRNP1, P4HA3, DGKG, ADTRP, PLEKHN1, MMP10, TNFRSF12A, IL11, ESM1, F2RL1, MLLT11

Column: 41467_2026_79145_MOESM7_ESM.xlsx-Fig_1a-IL-1βup_Repsox_down
Genes (16): RUNX2, CXCL1, TNFRSF11B, PAPPA2, HIVEP2, COL16A1, IL6, TNFAIP2, SLC39A8, MAFF, CD14, ZSWIM4, PLOD2, CCL2, FGF2, ABCC3

Column: 41467_2026_79145_MOESM7_ESM.xlsx-Fig_1a-PDGF-BB_up_IL-1β_up_Repsox_down
Genes (8): QPCT, PTGS2, PLAUR, MT2A, SERPINE1, TNFAIP6, DDIT4, INHBE
